Paper: PMC6152995
Source: Rummagene, which extracts columns of genes from supplementary tables. Genes are given as human symbols even where the study used another organism, and not in the table's order.

Column: pntd.0006776.s001.docx-2-SECTION_C_EXAMINATION_OF_OTHER_HEALTH_CONDITIONS
Caption: (DOCX)  Click here for additional data file
Genes (6): C6, C4A, C5, C3, C7, C2
